Paper: PMC9897549
Gene lists read by software from the paper's tables and supplementary files (Rummagene). Names were converted to human gene symbols, whatever the organism studied; row order is not kept.

Column: pgen.1010599.s010.docx-0-ID; pgen.1010599.s014.docx-0-ID
Caption: assay (EMSA), we tested the regulatory function of these 17 putative regulatory SNPs (C1-C17; **S10 Table**)  Seventeen variants identified with putative regulatory function.(DOCX)  Click here for additional data file
Genes (10): C12orf57, C2, C3, C4A, C5, C6, C7, C9, PLAC8, SUPT20H
